Paper: PMC13801151
Source: Rummagene, which extracts columns of genes from supplementary tables. Genes are given as human symbols even where the study used another organism, and not in the table's order.

Column: v1.xml-Table_A5-Identifier
Genes (7): C2 C3 C4A C5 C6 C7 CD1D

Column: v1.xml-Table_A7-Cluster
Genes (6): C2 C3 C4A C5 C6 C7
